Paper: PMC12433983
Source: Rummagene, which extracts columns of genes from supplementary tables. Genes are given as human symbols even where the study used another organism, and not in the table's order.

Column: Table2.xlsx-Sheet1-Chemokines_signature
Genes (248): ACKR3, CCL1, CCL11, CCL13, CCL14, CCL15, CCL16, CCL17, CCL18, CCL19, CCL2, CCL20, CCL21, CCL22, CCL23, CCL24, CCL25, CCL26, CCL27, CCL3, CCL3L1, CCL3L3, CCL4, CCL4L1, CCL4L2, CCL5, CCL7, CCL8, CCR1, CCR10, CCR2, CCR3, CCR4, CCR5, CCR6, CCR7, CCR8, CCR9, CD27, CD4, CD40, CD40LG, CD70, CKLF, CLCF1, CMTM1, CMTM6, CMTM7, CNMD, CNTFR, CRIPTO3, CSF1, CSF1R, CSF2, CSF2RA, CSF2RB, CSF3, CSF3R, CX3CL1, CX3CR1, CXCL1, CXCL10, CXCL11, CXCL12, CXCL13, CXCL14, CXCL16, CXCL17, CXCL2, CXCL3, CXCL5, CXCL6, CXCL8, CXCL9, CXCR1, CXCR2, CXCR3, CXCR4, CXCR5, CXCR6, EBI3, EGF, EGFR, EPO, EPOR, FAS, FASLG, FGF1, FGF2, FLT3, FLT3LG, GDF15, HGF, IFNA1, IFNA10, IFNA13, IFNA14, IFNA16, IFNA17, IFNA2, IFNA21, IFNA4, IFNA5, IFNA6, IFNA7, IFNA8, IFNAR1, IFNAR2, IFNB1, IFNE, IFNG, IFNGR1, IFNGR2, IFNK, IFNL1, IFNL2, IFNL3, IFNLR1, IL10, IL10RA, IL10RB, IL11, IL11RA, IL12A, IL12B, IL12RB1, IL12RB2, IL13, IL13RA1, IL13RA2, IL15, IL15RA, IL16, IL17A, IL17B, IL17C, IL17D, IL17F, IL17RA, IL18, IL18R1, IL19, IL1A, IL1B, IL1R1, IL1R2, IL1RN, IL2, IL20, IL20RA, IL20RB, IL21, IL21R, IL22, IL22RA1, IL22RA2, IL23A, IL23R, IL24, IL25, IL26, IL27, IL2RA, IL2RB, IL2RG, IL3, IL31, IL32, IL33, IL34, IL36G, IL36RN, IL38, IL3RA, IL4, IL4R, IL5, IL5RA, IL6, IL6R, IL6ST, IL7, IL7R, IL9, IL9R, KIT, KITLG, LECT2, LIF, LIFR, LTA, LTBR, MET, MIF, MPL, MST1, MST1R, OSM, OSMR, PDGFA, PDGFB, PDGFRA, PDGFRB, PF4, PF4V1, PPBP, RETN, SPP1, TGFA, TGFB1, TGFB2, TGFB3, TGFBR1, TGFBR2, TGFBR3, THPO, TNF, TNFRSF10A, TNFRSF10B, TNFRSF10C, TNFRSF10D, TNFRSF11A, TNFRSF11B, TNFRSF13B, TNFRSF14, TNFRSF17, TNFRSF18, TNFRSF1A, TNFRSF1B, TNFRSF25, TNFRSF4, TNFRSF8, TNFRSF9, TNFSF10, TNFSF11, TNFSF12, TNFSF13, TNFSF13B, TNFSF14, TNFSF15, TNFSF18, TNFSF4, TNFSF8, TNFSF9, TXLNA, XCL1, XCL2, XCR1

Column: Table2.xlsx-Sheet1-ECM_signature
Genes (76): ACAN, AGRN, APP, ASPN, BCAN, BGN, COL1A1, COL1A2, COL2A1, COL3A1, COL4A1, COL4A2, COL4A3, COL4A4, COL4A5, COL4A6, COL5A1, COL5A2, COL5A3, COL6A1, COL6A2, COL6A3, COL6A5, COL6A6, COL9A1, COL9A2, COL9A3, COMP, DAG1, DCN, DMP1, DSPP, FMOD, FN1, HAPLN1, HSPG2, IBSP, ITGA2, ITGA2B, ITGA7, ITGA8, ITGA9, ITGAV, ITGAX, ITGB1, ITGB3, ITGB5, ITGB6, LAMA1, LAMA2, LAMA3, LAMA4, LAMA5, LAMB1, LAMB2, LAMC1, LRP4, LUM, MATN1, MATN3, MATN4, MUSK, NCAM1, NCAN, PTPRS, SERPINE1, SPARC, TGFB1, TGFB2, TGFB3, TNC, TNN, TNR, TNXB, VCAN, VTN

Column: Table2.xlsx-Sheet1-M1_signature
Genes (17): CCL5, CCR7, CD40, CD80, CD86, CXCL10, CXCL11, CXCL9, FCGR1A, IL1A, IL1B, IL6, IRF1, IRF5, KYNU, NOS2, TNF

Column: Table2.xlsx-Sheet1-M2_siganture
Genes (40): ARG1, CCL13, CCL17, CCL18, CCL20, CCL22, CCL24, CCL4, CD163, CD200R1, CD274, CLEC7A, CSF1R, CTSA, CTSB, CTSD, EGF, FASLG, FCER2, FN1, IL10, IL1RN, IL4R, IRF4, LYVE1, MARCO, MMP14, MMP19, MMP9, MRC1, PDCD1LG2, TGFB1, TGFB2, TGFB3, TNFSF12, TNFSF8, VEGFA, VEGFB, VEGFC, VEGFD
